Paper: PMC10710513 (part 3 of 4)
Source: Rummagene, which extracts columns of genes from supplementary tables. Genes are given as human symbols even where the study used another organism, and not in the table's order.

Column: 41467_2023_43991_MOESM4_ESM.xlsx-Sheet1-Unnamed_38
Caption: total, we determined 228 programs, with 2~8 programs for each cell line (Supplementary Data **1**)  Supplementary Data 1
Genes (195): CKS2 CKAP2 SLC2A6 TMEM265 UQCR10 HYPK GCC2 HECTD1 DEGS2 IFT57 SLC16A3 CEBPD UBR5 ZNF638 UBFD1 LMTK3 CDCA8 DSCC1 DCAF13 PIK3C2A SERINC1 ERO1A RAD54B TACC3 SPC25 AARD SLC61A1 BUB1 MCM2 PSRC1 MCM5 UTP15 IGFBP6 SERPINB1 API5 C1orf122 E2F1 SLFN13 COX6A1 RAD51AP1 VEGFA WDHD1 TAF15 CEP170 ESRP2 PDLIM7 TCF19 TMEM255B CBX5 HERC2 SMIM14 SH3KBP1 PRKDC GINS2 MCM4 KIF18A SETX GOLGB1 SGO2 DUT CENPE HMGCS1 RALGAPA1 DNLZ CLSPN RACGAP1 SYNGR2 AKTIP FGFBP1 HYLS1 ARL6IP1 ASF1B PAMR1 KIFC1 GPX3 NPIPB4 MYO10 AGR3 MCM3 PRDX2 CCDC80 MFAP5 ELL2 FBXO6 IARS2 SPTSSB CDKN3 ADRB2 PAK1IP1 TAOK1 CDKN1A CAV1 CYB5R1 TSC22D1 WBP1 PPFIA1 OSBPL8 CEP55 H2AC19 FBXO32 CCNB1IP1 CDK1 MT-ND1 TGM2 PSAP ANKRD11 TIMP2 PPP1R15A RNASET2 AARS1 BAMBI UGT1A9 MAP2K7 RMND5A GADD45A TSPAN1 ANGPTL3 IKBIP RNF213 RNF149 PIMREG ASPM BLTP2 MCMBP RAD50 KPNA2 RMI2 CSTPP1 MT-CO3 ANAPC4 RIMKLB SMARCC1 ID1 MT1X NOPCHAP1 MT-CO2 SDR16C5 BIRC2 GJA1 TMEM256 PCLAF RGS16 PIK3R3 BIRC6 NCAPG MTUS1 RPL22L1 TFF1 RFC2 PRRC2C SLC25A1 S100A9 RPS2 GBP2 ATP5MG AKR1C2 HUWE1 HLA-C SDC4 RIF1 FOLH1 FLNA BUB1B DLG1 MT-ND4L KDM2B NDUFS5 CENPA NUF2 NUSAP1 CKAP2L EMP3 CAMSAP2 JUP CA2 IFI6 CDCA5 KRT5 AFF4 PLPPR2 SMCO4 ALYREF MACF1 CCNB2 MBNL1 GMNN CCNE1 DTL POGLUT3 GSTA2 KIF23 CHST12 NOP2 SACK1D AKAP9

Column: 41467_2023_43991_MOESM4_ESM.xlsx-Sheet1-Unnamed_39
Caption: total, we determined 228 programs, with 2~8 programs for each cell line (Supplementary Data **1**)  Supplementary Data 1
Genes (198): CLEC2D PRR11 DSN1 ERO1A RAD51 ANKHD1 RFC4 IFI27 KIF2C PLAU SPAG5 ATP5MC1 YBX3 MIA3 TYMS RO60 HYI CDC20 ASPH MYOF PIBF1 MRPL22 HSPH1 LY6E MNS1 EFNA1 LMO4 RB1CC1 YWHAH SFN FLAD1 IL18 DHFR ABHD14A-ACY1 TACC3 PRC1 CAPN2 NEXN SPARC MSMO1 VCL PTK6 ATP5MF SNRPD2 CAPG USP7 TGFBR1 E2F1 PHF19 AFF4 CHD4 PIMREG EZH2 MIEN1 NCOR2 RNF213 PLAAT4 CAVIN1 PHEX EML4 GTF2H2 NUF2 EAF2 NDC80 CDK12 INCENP TCF19 BIRC7 S100P NIN RBBP8 A1BG ASGR1 HMGB2 CCNE1 UBE2S COXFA4L3 HELLS CA8 THBS1 FKBP11 ASF1B GINS1 SEL1L FTH1 ISG20 XBP1 ATM ZWINT MYBL2 TM4SF18 CENPF DUSP4 JMJD1C SMC2 ABL1 KPNA2 SYVN1 UGT1A10 CNOT8 CEP55 ANTKMT BMP4 ITPR2 SLC6A8 UBALD2 GLS METTL16 GOLGB1 PRIM1 ITGAV CST6 LAMC1 SLC2A1 HMGCS2 KIF4A GPRC5A IPO5 TNFRSF6B UTP11 KHDC1L CUL5 MGP SLC35D2 DCBLD2 EIF4H MT-CYB MCM3 VRK1 PSRC1 MT1X ZC3H11A SLC25A4 UTP20 BUB1B USP34 MT-ND4L CXCL1 RFC2 THAP12 ATAD5 MED1 SMARCC1 ARHGAP11A CERS2 SMIM29 GOLGA2 ALB RAD50 ICE1 IGFBP3 KIF18A KDM3A ERVH48-1 PDE4D PHIP MCMBP NF1 PPFIBP1 TMEM98 DSCC1 SLC39A10 CDCA5 GOLGA4 COQ2 GALNT6 SERP1 YBEY GTSE1 RUMY2 GRAMD1B PBRM1 KNL1 HBP1 ZNF507 SRM DIAPH3 MKI67 ATG12 CENPU ARL6IP1 CDCA3 CDCA2 UBE2B CXCL8 RAB5IF FBXO32 CCNA2 TTK BRIP1 SAT1 CXXC5 SHISA5 ASH1L HES2 ATP11A LMNA IBTK

Column: 41467_2023_43991_MOESM4_ESM.xlsx-Sheet1-Unnamed_40
Caption: total, we determined 228 programs, with 2~8 programs for each cell line (Supplementary Data **1**)  Supplementary Data 1
Genes (202): BOD1L1 CSDE1 COL5A2 HSPA13 DNA2 S100A14 SPAG5 IGFBP4 MCM6 BBX ANKRD12 RBBP8 GJB6 PPP1R14B ID3 FBXL20 SON TROAP PRKDC IL6ST NDUFB1 CGAS DNAJC3 CD68 MASTL EGLN1 KIF23 RUMY4 EDN1 ERAP2 APOH SREBF1 OAS1 SWSAP1 LGALS1 COL12A1 H2AC18 PLPP5 ZMAT3 ZKSCAN1 MYCBP2 ADISSP TMEM106C MYBL2 LYSMD2 KCNK15 DIAPH1 CEACAM6 KPNA2 PHF3 PET100 DLGAP5 CREBBP COL15A1 ROCK2 MMP2 THBS1 HJURP CCNE1 DYNC1H1 ZMYM2 REEP6 CES2 UGT1A7 TFPI2 KNSTRN NSD1 CCNA2 YIPF2 TAP1 PIMREG IFI44 PKP3 RIF1 SLC39A6 CLU DDX6 TACC3 S100A8 CENPQ EGR1 GADD45A NUF2 ANKRD10 DHRS1 IER3 SLBP RBMS1 PMEPA1 GDF15 S100A4 HBEGF DSN1 MGAT4B GSTO2 H2BC9 KMT2A NDE1 CENPE RANBP2 KRT19 PRIM1 MCM4 EPHA2 CCNB2 BUB1 RAD51C CTSD CDX2 MCM5 CDCA4 MT-ATP8 MIMS2 GOLGA3 CDCA3 SEM1 MYCBP MEX3A CHAC1 HSP90AB1 ECPAS GLRX GFPT2 GOLGA4 ASF1B CCRL2 MLPH DNTTIP1 SACK1D CDK1 HERC2 ARHGAP11A TBL1XR1 RAB5IF GOLGB1 UTP14A CENPF SCGN PRC1 KRT10 KIF20B G0S2 ETS2 SGO2 MTFR2 AGPAT3 COL1A2 HEATR1 CCL16 PTN KIF14 GMNN FAM111A AXIN2 XG CASK ZWINT MGP MKI67 IL1RN RNF213 KIF18A RSBN1 CSRP1 LRRC26 TCIM CCDC167 MYBBP1A DUT PRRC2B USP34 TRIB3 DYRK3 SPC25 NDUFS7 GKAP1 FDX2 NDRG1 RRP1B RFC2 MT-ND4L METRN GTSE1 HMGB2 NDUFA12 TMEM243 CDCA7L CEP295 UHRF1 CENPK CITED2 UBE2C GSN TERB2 CLIC3 GTF2I KIF2C CDKN3 EXOSC5 ENO2 RFC3 FHL2

Column: 41467_2023_43991_MOESM4_ESM.xlsx-Sheet1-Unnamed_41
Caption: total, we determined 228 programs, with 2~8 programs for each cell line (Supplementary Data **1**)  Supplementary Data 1
Genes (196): ITGA3 ITGB1 PPP6R1 GINS2 SLPI ADM CKAP2 H2BC5 MCM3 CHAF1A CKAP2L SLC6A8 PTPRR SUPT16H DUSP1 ASB2 RFC2 DMTF1 BUB1B CCNB2 HJURP PDLIM7 KIF20B DCLRE1B F3 LPP MT-CO1 ARL4A HACD2 GADD45A SACK1D MELK IARS1 TSC22D3 KLK10 IRX3 TSPAN1 ALOX15B SLC31A1 NUSAP1 POFUT4 SNRPN NDUFA7 IFIT3 NUF2 DCBLD2 ARHGAP35 KPNA2 DSCC1 ACY3 KIF20A ARL6IP1 CDK2AP2 CCN2 AKAP7 SFXN3 RRBP1 SDHAF3 CDCA3 UBE2T WDR3 SAT2 CSDE1 CDCA7 SYNGR2 FERMT1 CLSPN MEST PLLP ARHGAP11A ASPM NUFIP2 EZH2 RUMY2 AKR1B10 PIGR PUS7 TSPAN8 DNAJB9 EFCAB14 KIF11 CD55 GABARAPL1 HSPH1 G2E3 LDHB ASF1B FAM117B H1-0 ATP5F1D NDUFB2 NR4A1 RFC3 PRSS8 TGIF2-RAB5IF KIF2C CDC6 AHNAK IFITM3 BAZ1B GEMIN5 SS18L2 HTRA1 ANKRD11 UGT1A3 SERHL2 HLA-F APC CST6 MYBL2 IGFL2 PSMC3IP SNX9 DDAH2 SRRM2 IRAK1 CTHRC1 NDUFA2 CD2AP TROAP MT-ATP8 CHD9 RB1CC1 SBNO1 POLD3 PPP2R5D PCLAF MIA3 PHF3 DDX60L NKTR SPEN CHCHD7 NPIPB5 MCM5 MAP4K4 RRP9 CTSH CKAP5 POLD4 BIVM-ERCC5 HK2 TTK CDCA8 NPIPB13 GSN SPRR1B EPCAM IGFBP3 RRM1 PERP CD99L2 CTSD TEAD4 PUM2 MCM4 CENPU ROCK1 CHN1 PTTG1 GLRX ZWINT TFF3 TRIB3 RTL10 TMEM168 ANLN CHD3 S100A6 RABAC1 FABP5 BDP1 KLF6 RACGAP1 G0S2 AASDHPPT PRIM1 ATAD5 SGO2 ANXA2 YAE1 HMGB2 MYL12A KIF4A BBX NCAPG EEA1 PPIP5K2 SKIC3 LAMC1 NDC80 MT-ND1 DUT CBX4 CCNA2 DPCD

Column: 41467_2023_43991_MOESM4_ESM.xlsx-Sheet1-Unnamed_42
Caption: total, we determined 228 programs, with 2~8 programs for each cell line (Supplementary Data **1**)  Supplementary Data 1
Genes (198): TMEM134 KIFC1 CCND3 TNFSF10 PTTG1 ALDOA FUBP1 TSPAN2 COL18A1 BIK CSRP2 DST RAB25 TOPBP1 HES4 TMEM45B LY6G6C POLD3 GDF15 BIRC5 MYOF CENPA SPAG5 TSC22D3 DEPDC1 CEACAM5 DSTN DHFR MCM7 CCN2 EHF XPOT CKAP5 UGCG NDC80 HMGB2 UTP20 EOLA1 TGFBR2 RBM6 TCERG1 TSC22D1 TSPAN31 CDK5RAP2 PSMC3IP POLR3K ITGA2 ARHGEF39 VPS13C IARS1 KIF1B MT-CO3 ID3 BAZ2A FUNDC2 NDUFS5 ZC3H13 GTSE1 PLAAT4 ANKRD12 AURKB TUBB6 GALNT5 VIM IGFBP5 KRT19 NDUFA1 POLA1 MKI67 TRIM44 GCC2 CCL26 KMT2A ALDH1B1 UNG SENP6 TPPP3 PSRC1 TMEM245 RFC2 CCDC186 MYH9 PCNA CSNK2A2 RPS26 CEP55 STK4 KIF4A F3 RAB21 CD82 OBSCN RFC5 RRS1 BDNF EMP3 TOMM7 CPSF2 LAMA5 GOLGA4 ARL6IP1 RMI2 KIF20B NUDT16L1 RHOBTB3 PPP1CB KLK6 MXD4 SOX4 FAM13B BAZ2B PIMREG MT-CO1 DKK1 GINS2 TPT1 PTHLH ZC3H11A KIAA0930 C11orf98 LAT2 IGFBP6 STING1 PCBD1 HMOX1 ARHGEF12 DNAJC9 UAP1 CDCA7 ARHGAP11A NUF2 SULT1C4 EMP2 CDCA8 EID2 FLNA JUNB PRR11 MSH6 THY1 DMXL1 NDUFA12 SAMM50 KPNA2 CHD8 EGFR SLC30A1 SOS2 BUB1B DHX33 BNIP3L FAM111A UGT1A4 ALPP EIF3A ADIRF HLA-C DCDC2 GPBP1 HOXB7 EREG HUWE1 CD55 HPSE CLDN1 KLF6 KNG1 ANLN CCND1 S100A2 KIF23 HECTD1 EIF4G1 CEP350 EXO1 ACAT1 POLR1C VPS13A CRYL1 CDK1 C11orf58 PRC1 SWI5 MGLL ANXA4 G2E3 TTK RRM1 CENPM WDR46 BUB1 ANKHD1 BRCA1 ECE1 BSCL2 SLC30A5 RAD51AP1 HJURP

Column: 41467_2023_43991_MOESM4_ESM.xlsx-Sheet1-Unnamed_43
Caption: total, we determined 228 programs, with 2~8 programs for each cell line (Supplementary Data **1**)  Supplementary Data 1
Genes (204): UTP20 BGN RAB22A H4C3 MCM10 ALKBH5 FGA KNSTRN MCM6 CLDN4 FAM111A SKP2 DHRS2 TXNRD1 ITPRIPL2 ACTG2 H1-2 NUSAP1 MRPS17 MED1 SAT1 LIG1 PLEC BRMS1 NGDN ZNF90 BAMBI SACK1D SPARC YWHAE PBXIP1 MELK PHACTR1 SF3A3 EFEMP1 MYC NPW ALG8 NR0B2 TCIM CCNA2 TXNIP PSMC3IP CDC25C HUWE1 ANLN ATAD5 KMT2C WNK1 ZC3H13 GINS2 TMEM250 ARHGAP5 MIA3 BUB1 MIS18BP1 PTTG1IP GPR160 SAMHD1 CREBBP CDK1 HMGCS1 USP1 PRR11 IL32 CDCA5 RGCC ZNF703 CXCL3 CEMIP2 KIF20B IFIT1 NUF2 UGT1A5 CENPC RRP36 NEK6 LRRFIP1 ZNF106 ATR GTSE1 STK38L SETD2 RAD51AP1 CEP70 SERPINF2 MRPL52 NOPCHAP1 MDN1 DIAPH3 RFC3 COX14 NOP16 S100A2 ZNRD2 JMJD1C XPOT PAG1 MT-ATP8 CKS1B PNPLA8 KPNA2 FOXQ1 TMEM54 NXT1 TMEM161B RFC4 IL6ST RABIF IFITM1 CCNB2 BRCA2 EIF2AK2 HERC2 ZG16B MKI67 RAD51 ZFP36L1 TOB1 ACP2 LAMB3 HNRNPL SBNO1 E2F7 PDS5A CCNB1 CARS1 ITGA6 AKAP9 KRT8 HMGB2 TACC3 CKAP2 SLITRK6 DDX60L RPL34 SPC25 PAK2 SPAG5 UBE2S BTG1 MALSU1 LBHD1 TUG1 ANXA3 FBLN1 MGLL DSP TRPS1 COL17A1 TNFRSF12A CKS2 BRIP1 TAMM41 DEPDC1 SLC7A1 TTC3 ERBIN BRD8 ISG15 NUCLEOLIN KIFC2 IGFBP6 KCTD12 PLXNB2 UBE2T ZNF689 ORC6 SMARCC1 PIMREG S100A11 HSD17B4 CHD2 RBP7 LAD1 RACGAP1 SPDL1 ISOC2 MTR PPIB KIF14 SLC7A11 FEN1 FXYD3 FHL1 NBPF14 ALDH1A1 SEMA3C TSTD1 ZWINT IGFBP3 ITPKA S100A4 TMT1A PRRC2C CYB5R3 CENPU NDUFB7 KIF23 QPRT NOC3L MCM2 KIF2C SEMA3B

Column: 41467_2023_43991_MOESM4_ESM.xlsx-Sheet1-Unnamed_44
Caption: total, we determined 228 programs, with 2~8 programs for each cell line (Supplementary Data **1**)  Supplementary Data 1
Genes (200): KMT2A ARHGAP5 AURKB SPDL1 LYAR PBK MTHFD2L RBM14 ZFP36L1 SAT1 IRS2 SMCHD1 BARD1 OGT MASTL NCAPG AGT KIF2C GATA3 TOP2A EPB41L1 ANKRD36B ANKRD1 LCP1 APOH IGFBP7 KIF3B DSCC1 KRT7 TACC3 TXNIP THOC2 BCL2L1 BMS1 RGL2 TMED9 SPTAN1 RNF44 TUBA4A ARL4C ARL6IP1 NUF2 GINS2 FGB TNFRSF19 KMT2C BTG1 CDT1 AKR1C3 RRM2 DSN1 SCYL2 RABEPK ARHGAP11A OPTN KPNA4 ECT2 FANCB MCM2 KIF20A TP53INP2 ODC1 POLR3G NDUFS8 DEPDC1 PAQR6 DDX10 COL1A1 PRIM1 DHRS2 PSMB1 NPC2 SPAG9 F3 USP1 ADGRF5 UGT1A8 RRM1 PEG10 MND1 CHAF1A OST4 ZNF664 API5 TMEM265 CD9 RGS3 NREP OAS1 KIF23 SENP6 TASOR LRRC26 RAD51AP1 GPX8 GJB5 MT-ND4L RUMY4 TBL1XR1 INSIG2 CSNK1G1 KDM1A SEC16A SMC2 DTL HLA-F PKMYT1 CXCL1 LCOR DCBLD2 ANP32B CREB3L2 PARP14 SACK1D CDC42BPA S100A13 MDN1 UBE2S EDN1 GNL3L KIF14 PIK3C2A CCNB2 RACGAP1 ELOVL1 ID1 ARID1A ZBED6 CDKN3 PMEPA1 TASOR2 CKAP2L HJURP ORAI3 CMTM7 TK1 TMEM184A KPNA2 DYNC1H1 NUPR1 LRRFIP1 CDCA7 KIFC1 PTGES FAM151A MELK ADGRE5 GSE1 PLAAT4 POLA2 ZCCHC14 PNRC1 F11 CDK1 CLIC3 NEU1 STAT1 HNRNPR EEF1AKMT4 YPEL3 SMIM29 ATP2A2 TSPAN5 CREB3 VPS41 RAB22A SPAG5 NKTR PTP4A3 MT-ATP6 SPTBN1 TLE3 CCNA2 RFC4 TRIM56 MYCBP2 SEMA3C ANKRD12 SH3BGRL3 BIRC5 SAPCD2 MALL MCM4 HACD4 HERC6 PLPP2 CLIC4 HMMR TMPRSS4 CST6 EPS8 PRRC2B PDHB BUB1 YTHDC2 RHOQ TMSB10 ARHGEF12 DDX39B ETV4

Column: 41467_2023_43991_MOESM4_ESM.xlsx-Sheet1-Unnamed_45
Caption: total, we determined 228 programs, with 2~8 programs for each cell line (Supplementary Data **1**)  Supplementary Data 1
Genes (207): TACC3 LCOR NPC2 ARL4A FNBP1L RHOBTB3 MYH14 NFIC LRRC58 MT1G TCF19 RNMT ERRFI1 RASD1 FBXO2 SULT1C4 CDK7 SLC33A2 KIFC1 FSCN1 CCNB2 CCNA2 TPM2 SGO2 NDRG1 PLAC8 CKAP2 FANCG GINS4 KRT19 CHST2 TTC14 NUSAP1 DUSP4 ARHGDIB PAH TOP2A PBK RAD51AP1 DST RNF44 EXOSC9 BARD1 EEF1A1 GLG1 UTP20 RPS16 CA2 FGL1 USP34 FBN1 AFF4 AURKB AGRN PSAT1 H4C8 PTPRA MECOM ATRX TRIM59 CFAP68 SELENOP CCL26 TAF10 LAMTOR4 BRCA1 GMDS DNAJC10 GPR160 DYNC1H1 THAP12 SPAG4 ARL6IP1 HMGA1 PIF1 PSMB8 SLC9D1 BIRC5 PPDPF HMMR PTHLH DKK1 CCDC124 SACK1D MXRA8 ENTR1 TARDBP HSD17B11 SMARCC1 BHLHE40 CENPA LAPTM4B GLRX PMVK CCP110 H4C3 SAPCD2 CKAP4 ELF3 PPCS BEX2 VPS13A TAF13 NTHL1 IBTK PHACTR2 EPPK1 CDC25B WDHD1 DDIT4 MYLK ICAM3 CDK1 KDELR3 CKS2 NCAPG PRRC2C HNRNPA1L3 CYB561D2 ATAD2 PIEZO2 SPRR1B PHF3 LPP PPP1R10 BRI3BP RUMY4 NRN1 POLD3 APOC1 PALLD DHFR BCAS4 GDPD3 GCC2 CD55 MYH13 MCM6 CDC45 HMGB2 DUSP14 GOLIM4 ZBTB43 RPL21 RIBC2 CPAP NDC80 PURB NRIP1 SF3B5 SLC39A8 CDCA5 MUCL1 CTTN PROCR MCM3 GAMT ATF3 IFI44 COPRS LMO7 MKI67 TNFRSF19 KIF20A CAMTA2 FOXP1 USP1 SP110 RRS1 TRIP12 ZFP36L1 C1orf52 ORC6 ANLN MYH9 S100A4 HDAC5 CELF1 LGR4 HELLS MZT1 COX5A BBX ESCO2 GINS1 UBD IL6 CST6 CDCA3 TFF3 BUB1 RFC2 PAQR4 ANKRD11 SPDL1 USH1C MCM2 S100A9 HCAR3 CSTA MELK CRAT RACGAP1 THY1 MGP POLD4 MVP

Column: 41467_2023_43991_MOESM4_ESM.xlsx-Sheet1-Unnamed_46
Caption: total, we determined 228 programs, with 2~8 programs for each cell line (Supplementary Data **1**)  Supplementary Data 1
Genes (206): FADS1 ACAA2 RFC5 CHD2 C2orf76 HELLS CEP55 CSTA ITPRIPL2 PHLDA1 GSTO1 NIPBL ZNF770 HMGB2 HIF1A ITGAE RBPJ WDHD1 RPL22L1 LTN1 G2E3 RUMY4 TMEM45B ANKRD17 MELK RACGAP1 RND3 KPNA2 XPA HS3ST1 ESCO2 PSMB9 MT-ND3 ANLN HES4 G6PD DDX11 BEX2 NMNAT3 ZC3H13 TFPI2 MYCBP2 RFC4 MLEC FUNDC2 ERLEC1 RNF213 YWHAE KPNA4 SPAG5 DTL HLA-A IFIT5 DSN1 PIF1 STARD10 NME3 TXNDC5 ARHGEF39 EIF2AK2 KNL1 MSMO1 C3 CSTB SPEN CKAP2L AARS1 BRCA1 ARID5B KIDINS220 ABHD14B THBS1 SLC38A1 RP2 CDCA3 CDC20 CKLF SLC5A3 KIF2C NMU NUP188 AKR1C3 ECT2 CENPM PTTG1 DRC9 CORO7-PAM16 CKAP2 SPTBN1 DHFR H6PD CDC25C FANCG MT-ATP8 ANXA2 COL12A1 ASAP1 PDCD5 IFI44L CYP1A1 KMT2E CCNB2 UCHL1 AURKB ARL6IP1 CRABP2 PRC1 CDCA4 NOLC1 RPP40 BAZ1B ZG16B ERN1 BST2 KIF9 H2AC19 CLSPN FABP5 ADAMTS12 PAPSS2 POLE3 MGAT4B LGALS3BP SDCBP COL5A1 KIFC1 TIPARP TMEM250 RASSF6 KIF14 PDIA3 CDC42BPA LUC7L2 ATAD5 DYNC1H1 MUC17 GTSE1 CAPG ANO1 SLC7A5 MT1F CDCA7L C9 DST EIF3L CHAF1A REST KIF11 NDUFB2 PRKDC FUNDC1 CDC42EP3 CYP1B1 DEPDC1B PKMYT1 MAPKAPK2 ANKRD22 BUB1B UNG IFT54 SACK1A ATP1A1 MRTO4 HJURP COA7 NAMPT NBN GOLGB1 ARHGAP11A MLPH CCNA2 DDX39A RBL2 LMBRD1 SLC22A23 CALD1 MCM8 RRM1 MT-ND5 HECTD1 PIMREG SBNO1 TTK STK24 UHRF1 NME1 LGALS1 ZNF292 SLC39A14 ICE1 ZBTB20 DNAJC9 CTHRC1 RAB11FIP1 CENPA NCOR2 FKBP11 DDX59 NEIL3 CKS2 MYOF AQR FBXO2 EIF4G1 ULK1 OAS1

Column: 41467_2023_43991_MOESM4_ESM.xlsx-Sheet1-Unnamed_47
Caption: total, we determined 228 programs, with 2~8 programs for each cell line (Supplementary Data **1**)  Supplementary Data 1
Genes (199): CENPA KPNA2 PIM1 GSTK1 CALML4 SLC31A2 PRIM1 PHYH BLM IGFBP5 ZNF146 KIF18A CKAP2 ZWINT RUMY2 LAPTM5 IER3 RUMY3 CDCA4 MRC2 MT1X NEDD9 TRIM29 CDC45 CYB5R1 SLK CCDC144A SPDL1 TUBB2B ELF3 SACK1D COL5A2 ZKSCAN1 HLA-F PARP14 VKORC1 AKR1C3 CYP1B1 CD70 QPRT PKMYT1 CD276 NDUFA1 ATP2B1 FANCL ITPKA HMGB2 CDKN1A ZNF664 PSRC1 PSAP SNF8 KRT6A SDC4 CKS2 PERP TACC3 ICE1 DIAPH3 LRRC26 H2AC6 PXMP4 ACTA2 BUB1B PPP1R35 MT2A PFKM GABBR1 DYNC1H1 TSPAN15 CDK12 CDKN1B ZNHIT1 GAS2L3 C4BPB HJURP C3orf52 IGFBP3 RAD51 IFI27 PALLD RFC4 SLC7A1 MSH6 MYL9 NSD1 RAB25 PRSS3 PRRG4 ZNF638 ERO1A CPE CCNA2 IGSF1 COPB1 NUSAP1 HLA-B OAS1 FEZ1 FBXO5 RSF1 JRK POSTN RRM2 RB1CC1 PCNT PTPRA BIRC5 PDCD2L WWC3 FBXO34 CKAP2L APOL1 CEP350 EPHX2 STT3A HSPB8 RNF43 C12orf75 XAF1 GOLIM4 S100A16 LMNB2 NUF2 UXT MRPS12 HGS CAB39L DNAJC2 SPG7 ANLN SMARCC1 WDR24 MKI67 ALDH1A1 SGO2 CHAF1A MDP1 SETX ERI3 SOX4 RPP40 NMU TJP3 RFC2 ASH1L TNRC6B RACGAP1 TIMM8B AURKB SLC7A11 BPTF CENPE SNRPF SOD1 SESN2 MT-ND5 COL27A1 SETD5 PRRC2B TFPI2 S100A10 CMTM8 KNSTRN TP63 GTSE1 S100A6 IDI1 BAG1 WIPI2 ISG15 NIPBL TMEM52B UBAP1 FANCB SNX24 AHR GINS2 MAD2L1 GORASP2 PNPT1 SEL1L EZH2 KIF23 TXNL4A SH3BP5 ZNF106 NIP7 CHD6 CDK1 KIFC1 PDCD11 IQGAP1 TMEM45B SRM ARFGEF2 EXO1 TOR1AIP2 IFNGR1

Column: 41467_2023_43991_MOESM4_ESM.xlsx-Sheet1-Unnamed_48
Caption: total, we determined 228 programs, with 2~8 programs for each cell line (Supplementary Data **1**)  Supplementary Data 1
Genes (195): GJB3 ANAPC11 WWTR1 MMEL1 TLCD1 IL18 MAP1B UHRF1 MGST2 ASPM WFDC2 MRPS17 SFXN4 CKS1B HLA-B CPNE3 RNF138 NEFM MT-CO3 S100A13 SINHCAF RIF1 COL2A1 SACK1D RYK MORN2 MYH9 PKMYT1 BCL7C UQCRH WDR76 SPINT1 ELF3 ATF3 LIG1 PAK2 RAD51AP1 CLTC MGA ZNF148 D2HGDH KNSTRN STARD3 FAM111B EMP1 MCM3 ANKRD11 PDCD2L KIF18A SETD6 TPBG MUC20 UNG MFAP1 FLNA UQCR10 ECT2 LARP4 LSM7 MASTL CDC34 PLAC8 VPS13A G2E3 LCP1 TNFRSF11B NUSAP1 FBLIM1 ANKRD28 PABPC4 BUB1B BRD8 HECTD1 UQCC2 NFIB SMIM14 MIEN1 MRTO4 DHFR HSPA5 DSG2 TNIP1 ORC6 KIF20B PLAUR SLPI BEX3 CCNF CKAP2 MICAL2 SNCG KIFC1 VGLL4 SETD2 RRP1B MAP4 NDRG1 ZC3H11A COL6A2 SETX NEIL3 PIEZO1 UBE2T MARCKSL1 MYO1B ZFP36L2 CTSD HEBP2 NCAPG ATRX PSAT1 DEK ENAH TCF19 MT1X RARRES1 APOC3 HERPUD1 TCEAL3 POLD3 MCM5 DKK1 SRXN1 CEP55 MYOF BRI3BP ZWINT CRABP2 IL6 MELK SMIM24 MT-ATP8 DUSP5 TROAP ZMYND11 ZMYM2 TIPARP PMAIP1 ACSS2 ARHGAP35 C19orf33 PTTG1 ACBD5 E2F1 EFNA1 TF FNDC3A RFC3 MSH6 IGFN1 PBK PRKDC TRIO NUDT4 BIN1 TFF3 SRFBP1 CDCA2 SCD NUPR1 LIPH BOD1L1 ULBP2 ANLN NDUFA7 AURKB RHOD KIF4A HJURP UBN1 QPRT TBC1D4 PIK3AP1 LDOC1 REST MT1M DUSP1 PRC1 NMI SMG1 TYMS TPX2 ATOX1 GOLGA8A RACGAP1 FOSL1 DSN1 RCN3 MCM2 KIF14 VPS13C KLHL5 SLC43A3 GNMT NCAPD2

Column: 41467_2023_43991_MOESM4_ESM.xlsx-Sheet1-Unnamed_49
Caption: total, we determined 228 programs, with 2~8 programs for each cell line (Supplementary Data **1**)  Supplementary Data 1
Genes (201): IFI27 BRCA1 TRIM31 ELOA CCL2 LAPTM4B CDC25C IRS2 CENPQ CLDN1 ADM ARL6IP6 BIRC5 C18orf32 FAM162A USP7 PRKDC OPA1 GAS2L3 FBXO5 MED13 ANKRD17 CANX UAP1 SPTBN1 B4GALT5 CEBPG RBM33 JAK1 IGFBP6 RBIS RACGAP1 ARGLU1 TNFAIP1 SPC25 MICOS13 MKI67 KIF4A CDCA3 COL2A1 ECT2 RRAGA ARID3A ARHGEF39 AGPAT3 NAMPT HSPB7 COMMD3 HKDC1 SBNO1 PDCD11 NEK2 ANKRD12 BUB1B CEP55 ETHE1 KIF23 UBN1 CDC20 KIF18A DDIT3 PRR11 PLAAT4 LEPR GGCT BUB1 KIF2C NR3C1 VSNL1 ARHGAP11A COX5A ACTA2 PIMREG ZC3H13 RFC4 GPR160 G2E3 DIAPH1 WARS1 MATN3 GINS1 MT-ND5 KRTCAP3 HMGN5 IFRD1 KIF20B SERTAD4 GM2A IARS1 CCNE2 LRRC37A3 STX5 SP100 ZC3HAV1 MX1 L1CAM CLDN4 CHAC1 MCM3 TTC3 SAMD9 COXFA4L3 CALD1 RAD54B CIB1 NDUFA13 E2F1 MAPKAPK2 SON BMP4 RGCC LYPD3 MYO5A COL13A1 CHD2 TM7SF2 MSH6 CYP2R1 ADAMTS19 UQCRB SESN2 FBXO45 NAA15 VAMP2 TIMP1 NEIL3 DUT TMEM45B SGO1 TOX3 ANXA8 PPP4R3B NCAPD2 CDC25B PDIA5 TNIP1 ROCK2 RSRP1 CCDC14 SLC38A1 GCC2 HNRNPD KLF4 CDK1 MT-ND1 KIF9 DICER1 ORC6 JUP SOX4 KMT2A CCND1 ANXA1 RPS16 NCOR1 ARL6IP1 LSM14A SLC16A3 AKAP9 VIL1 MRPS12 RAD51AP1 NFIX UHMK1 BRIP1 CEMIP2 PTPN11 TOMM6 EPRS1 GOLGB1 NUF2 GCLC TAP1 DYNC1H1 SLC40A1 AHNAK UBE2S CPA4 HMGB2 AKAP7 NFAT5 DDB2 GINS2 MOSPD1 NMB PBK PCBD1 HJURP CKAP2 CST3 NCAPG S100A16 RFC2 POLD4 MND1 ADD1 RAD51 IGFBP5 A1BG CHD8 GSTM3

Column: 41467_2023_43991_MOESM4_ESM.xlsx-Sheet1-Unnamed_50
Caption: total, we determined 228 programs, with 2~8 programs for each cell line (Supplementary Data **1**)  Supplementary Data 1
Genes (202): ATP5IF1 CTSL TGOLN2 DDIT3 KAT6A GPX2 MTDH ASPM SMCHD1 ZWINT ARHGAP11B METRN CTSH TM7SF2 MAP1LC3B KIAA1217 USP1 KNSTRN ZNF638 BIVM-ERCC5 CKAP2L FOXQ1 CEP55 HBEGF KIF20B ATRX UBR7 HSPH1 PRIM1 ANLN KIFC1 IL1B GRB7 NR2F6 STAT1 MYCBP2 KIF14 KDM5A RAB32 SMG1 TACC3 P4HA1 COX7C SGK1 ZHX1-C8orf76 POGLUT3 HLA-B CENPN GLRX CKS2 ERGIC1 WDR75 CENPF HLTF HSPBP1 RAD51 RPS4Y1 SRGAP1 TRPS1 NME1 C2CD2 MED13 AHNAK CDKN1A RNF187 PLBD1 MLXIPL MAP2K1 NUSAP1 MCM4 ALDH3B2 HNRNPH1 DEF8 MKI67 STC2 HTATSF1 AREG MELK CTR9 KIF20A EBNA1BP2 GYPC PTPN11 FSTL3 NIN YPEL5 CLUH MGAT4B RNF149 WDHD1 MZB1 TK1 PHF3 GOLGB1 SOX9 SPC25 H2AX ARHGEF39 NCAPG G2E3 POLR2A ELF5 GCN1 DSN1 KPNA2 KIF11 PRRC2C WDR3 UBE2H EZH2 RAD18 KIF4A TSPAN1 IL32 CDA MAD2L1 RACGAP1 DDX60 H2AC6 THBS1 SPOCK1 PCDH9 PRC1 SPICE1 ZNF367 SCGN EREG SAPCD2 MND1 SELENOS NIPBL ARHGAP11A SETD5 DCAF11 MT1F TSPO FUS MCM7 KNL1 RFC2 CCNE2 KIF2C CARD16 NFKBIB ANXA4 FST UBE2S COQ4 SMC1A RFC4 GSTM3 PLIN2 BIK ALPP TAGLN2 SMIM14 LGALS7B TRAPPC6A ASPH SGO1 PLAC8 ZC3H12A PRMT7 HPN SUGCT MNT SLC25A33 MGP DST SPTBN1 HSPA4L NDRG1 MSH6 FUBP1 TROAP SRSF6 CCND1 RPS2 LDLR PSAT1 ACTG2 CCDC88A PSMC3IP CALML5 CLU FAM20C FBXO5 RSAD2 TEX30 HSP90AA1 NRDC PNRC1 NCAPH TPRKB TRIP11 MANF IFITM2 SLBP GINS3 ASS1 ICE1 PIMREG

Column: 41467_2023_43991_MOESM4_ESM.xlsx-Sheet1-Unnamed_51
Caption: total, we determined 228 programs, with 2~8 programs for each cell line (Supplementary Data **1**)  Supplementary Data 1
Genes (197): SLC38A1 GLRX CDCA3 CENPA HJURP SKA3 LIN28B MCM5 SLC3A2 TAOK1 CKAP2 ZFP36L2 PKP2 ADIRF TXNL4A DAPP1 CUTA VPS13A BAG5 HES4 TMEM120A PSMC3IP PUS7 P4HA2 TXNIP SPAG5 TXNRD1 STC2 MTFMT KRT18 CENPU INTS13 KIFC1 PRSS23 SLC26A2 BRCA1 MT-CO3 MAFB UQCC5 IQGAP1 PRSS8 FBXO5 CEP55 DUSP1 JAK1 TRIM59 NUF2 PSMB9 IFI6 KIF23 BUB1B LLGL2 HMGB3 ZNF713 NBR1 CDT1 ANLN LUZP1 CCNA2 C1orf115 CD68 FAM111B USP18 CDH17 WDR35 IL11 FKBP14 CHAF1A SLC25A36 TIMP1 GADD45B AGO2 ACTN1 IFIH1 JUNB IARS1 PYCARD NPIPB5 NOXO1 CDCA7 GMNN SGO2 ZNF292 SLC2A3 SELENOI FTH1 ITGA3 SMG1 HSPB1 BUB1 BLM EPHB6 ARIH1 HMGB2 C19orf33 GSTA1 MX1 IGFBP7 KIF20B AHNAK2 SMC2 SAA1 KMT2E PIK3C2A ZKSCAN1 TAPBP DDIT4 BCL2L2-PABPN1 REEP1 ARHGAP11A NCAPG ARL6IP6 SNU13 MKI67 ITGA2 TNRC6A RRBP1 RFC2 FN1 RBM5 ZFYVE16 RASEF FUS CDK1 RHOC PITX2 MAVS TRIP13 SLPI BOLA3 GOLGB1 HSPA1A KIF20A RPA2 MTFP1 ESCO2 COX6B1 NKAIN4 MEST JMJD6 AKAP9 SYVN1 ZNF195 GDF15 MND1 COX7A2 MRTO4 ICAM1 PIR QSOX1 MCM2 RPP40 UBE2T MNS1 SOCS2 RAD51AP1 CEP15 ARID5B TAF1 COMTD1 SFXN4 ISG15 BIRC5 SLC25A11 LMTK3 SLCO3A1 TMEM265 ACOX2 SERPINB5 PRC1 WDR3 MCM4 GALT EEF1AKMT4 H2AC19 SLBP MT-ND4L HACL2 MTFR2 SMIM3 HUWE1 LOXL1 ECT2 CAB39L PLEC MCM8 INSIG1 LDLR CHERP GANAB DCBLD2 CBX6 CKAP2L EFNB2 JMJD1C H2BC11 CLDN3

Column: 41467_2023_43991_MOESM4_ESM.xlsx-Sheet1-Unnamed_52
Caption: total, we determined 228 programs, with 2~8 programs for each cell line (Supplementary Data **1**)  Supplementary Data 1
Genes (198): MTHFD2 MAFF TRIM14 RIF1 PGAM1 DKK1 CLEC2B GINS3 NDC80 MSH2 CENPF GATAD1 TMEM134 RPA2 C12orf57 MLLT6 PLK2 DSP CEP55 MYC VASN RFC5 NBDY TGIF2-RAB5IF XRCC2 PJA2 NDUFC2 HM13 CTSB ODC1 WDR54 SPAG5 DSN1 NUSAP1 ZWINT P4HA1 BRCA2 MASTL AFF4 MT-ND4L VIL1 IL18 FNBP4 OGT USP34 MKI67 CPA2 OCIAD2 RIOX2 CDKN3 CDCA5 ZNF770 NCOA3 MBNL1 NUFIP2 MORN2 ZNF175 TTK TIMP2 TMEM205 LBHD1 CYP27A1 PDLIM3 PRSS3 SPEN FAM20C ETV4 PPP1R1B JUNB ARMC6 PPP2CB BLM HSP90AA1 POLR2A MIA3 SUSD2 KAT2A ARL16 KRT7 CCNA2 FHL2 ROCK1 POLA2 CBX5 ATP5MF-PTCD1 PIMREG LCN2 PSME4 CEBPZ THRAP3 PPL SETD6 FASN CEP350 KIF18A MCM7 CXCL5 SMLR1 ZFC3H1 NDUFB1 TASOR FBXL6 BCL3 SNAPC5 STAT1 BIRC5 SLC39A6 EPHA2 TGFBRAP1 KRT19 PSMC3IP KIF4A ZKSCAN1 PHLDA2 DBF4 MAD2L1 RNF170 HJURP DDIT4 C19orf33 CDK2 SMG1 CTSD TM9SF3 CKS2 MCM8 PMAIP1 HMGA1 ITPR3 ACSL3 SKA2 NMU PRRC2C IGFBP7 KLF5 SLC7A5 HMGB2 DEK PHF3 FANCG TK1 GJB2 KIF11 REST MYO5C AHDC1 ARHGAP11A VAMP8 RRP36 SRRM2 GATAD2A FAM111A ZCCHC8 SERPIND1 NUPR1 MCM4 SHCBP1 EFNB2 EZH2 CSRP2 ZC3H11A KIF20B ADIRF UBE2S ANXA1 SDHAF3 LMAN1 CDCA2 ANLN PCK2 COL5A1 KLK6 H4C3 TXNRD1 GEMIN6 YIF1A TENM3 QSOX1 SLC29A1 FLNB CKS1B CCNB2 PCM1 BUB1B COX19 APOL1 PLS3 RRN3 EGLN1 SPDL1 TFF2 POLE2 CALD1 APOM PFDN5 KIFC1 FNBP1L HMGCS2

Column: 41467_2023_43991_MOESM4_ESM.xlsx-Sheet1-Unnamed_53
Caption: total, we determined 228 programs, with 2~8 programs for each cell line (Supplementary Data **1**)  Supplementary Data 1
Genes (208): ATAD2 H2AX MYEF2 NUP50 CERT1 CLK3 ARHGEF39 EFR3A NCOR1 TTYH3 GSN BRD8 NCF2 PLAC8 GPRC5C H4C3 CDCA2 IRF1 PROSER1 IL24 TPM1 CENPF PPP1R14B RACGAP1 LCN2 MAFF CASP8AP2 MACF1 GMPPA KRT7 MCM3 ROCK2 TRIM15 ARL6IP1 CLMB FABP5 TMOD3 BDP1 QPCT MESP1 RAB5IF TIMM9 IARS2 NCAPG DUT BRCA1 PAXBP1 SPTAN1 SDC4 HMGB2 PRC1 GYPC TMPO SCD PSRC1 ANKRD50 SGO2 MMS22L PIF1 PTPRE BIRC5 POLD3 UQCC6 C1QBP RFC4 TTK KRT18 RASL11A CD9 XRCC2 ZKSCAN1 TUBB2B DHFR LMNB2 TRIP11 NDC80 ELF3 REST S100A16 SEC24C ITPR2 IRF9 DSN1 TMEM265 JAG1 MKI67 ZFP36L2 RMI2 BBX UBE2C TMEM40 CCDC88A MCM2 SMARCA5 VAMP5 INCENP RUMY4 NPIPB5 ARHGAP35 TROAP SF3B6 JAK1 MYO10 RPS27L HNRNPUL2 NAT10 GPSM2 CSTA C11orf24 CKAP2 SLBP COX7C OXLD1 PAICS PBX1 SQOR DDX6 HBP1 EIF3A CARM1 DNAJC9 MPC1 HES4 SELENOP CCDC57 WWTR1 ABAT DNAJC15 SRRM2 RUMY3 CDCA5 PKMYT1 KIFC1 DDC HELZ2 CDC25C RBBP8 TSTD1 DAAM1 CEP350 ANXA1 UNG ZFC3H1 ENAH ZNF587 H2AC19 PIK3R3 PPP1R15A MGST3 DEPDC1 DUSP6 PLAAT3 BIRC3 ANXA3 NUF2 FAM20C PRR11 DYNC1H1 USP1 TBX3 LAMP2 ADGRG1 USP34 CLDN3 TMT1A CENPE B2M TK1 PSMC6 PBK PTPN11 RNF213 DDIT4 RBFA BUB1B RPS2 WDR76 CXCR4 KYNU SAPCD2 DKK1 NAA15 KIDINS220 PTGR1 TST KLK8 PSMC3IP KIF2C AMOTL2 NUPR1 SPAG5 TPM4 CDK2 TSPAN8 LARP4 PPDPF GPNMB NUSAP1 EDN1 KIF20A TIMP1 GSTO1 NCAPH BOD1L1 UBXN7 SLCO4A1 PRKDC ZHX1
